Paper: PMC4427337 (part 1 of 2)
Gene lists read by software from the paper's tables and supplementary files (Rummagene). Names were converted to human gene symbols, whatever the organism studied; row order is not kept.

Column: pone.0126762.s015.xlsx-S11_Table-Unnamed_2
Caption: 20 driving mutations with a mean of 5.25 driving mutations per sample (Fig 4; **S11 Table**)  Somatic mutations identified by whole exome sequencing.(XLSX)  Click here for additional data file
Genes (709): ABCA12, ABCA9, ABCB1, ACAD10, ACAT2, ACOX2, ACP2, ACTA1, ACTR2, ADAMTS2, ADAMTSL3, ADAMTSL4, ADGRG2, ADGRG4, ADGRG6, AFG2A, AGAP1, AHNAK, AHR, AIFM1, AKNAD1, AKT3, ALB, ALDH1A1, ALDH7A1, ALK, ALKBH6, ALMS1, ALPK3, ANGPTL2, ANGPTL6, ANKRD12, ANKRD46, AP3B1, APOB, AQP5, AR, ARFGAP1, ARFGEF2, ARHGAP31, ARHGEF12, ARID1A, ARID1B, ARID2, ARID5B, ARMH4, ARV1, ASH1L, ASIC5, ASXL1, ATE1, ATG2A, ATIC, ATP10B, ATP10D, ATP11B, ATP1B4, ATP2C2, ATP5F1A, ATR, ATRX, AZGP1, AZI2, B3GALT1, B4GALT5, BAIAP2L1, BAP1, BATF3, BCAP29, BCKDHA, BCL2L11, BLTP1, BMP2K, BMP3, BNC2, BOD1L1, BORA, BPTF, BRCA1, BRCA2, BRD2, BRINP2, BRS3, BRWD1, C11orf16, C1orf94, C2CD2L, C2CD3, C5orf34, CABIN1, CACNA1D, CACNA1F, CADM1, CALR, CAMK1G, CARD11, CASK, CASQ2, CBX4, CC2D2A, CCDC141, CCDC158, CCDC191, CCDC6, CCDC78, CCDC92, CCNB3, CCPG1, CD2BP2, CD47, CD93, CDC27, CDC42EP1, CDC7, CDH1, CDH11, CDH6, CDH9, CDK1, CEACAM4, CEACAM6, CEMIP2, CENPE, CENPL, CEP135, CER1, CERS3, CFLAR, CHD1, CHD2, CIP2A, CIRSR, CLTC, CNGB3, CNOT1, CNTD1, CNTNAP2, COA8, COL11A1, COL16A1, COL1A1, COL24A1, COLGALT2, COPA, CPA1, CPLANE1, CPSF1, CREB3L2, CRISP2, CRTC3, CSDE1, CSMD2, CSMD3, CTHRC1, CTPS2, CUBN, CXorf65, CYP24A1, CYP2A13, CYP2D6, CYP4B1, DACH2, DAZL, DCP1B, DCST2, DDX10, DDX21, DEDD2, DENND4C, DENND6A, DEPDC7, DGCR6, DHX33, DIAPH2, DICER1, DISP1, DLG5, DLGAP3, DNAH7, DNAH8, DNAJC21, DNTTIP2, DOCK5, DOP1B, DOT1L, DPY19L1, DSP, DSPP, DTNA, DUSP10, DYNC1H1, DYSF, EDEM2, EHMT1, ENDOD1, EPC1, EPHA3, EPS15, EPS15L1, ERAL1, ERBB4, ERLN, ERMP1, ESR1, ETFB, EVC, EVI5L, EWSR1, EXOC7, EYA1, F5, F8, F9, FAAP100, FABP5, FAM151B, FAM234B, FAM47B, FARP1, FAT2, FBN2, FBXO22, FCRL3, FDFT1, FERD3L, FGD5, FGFR2, FHOD1, FILIP1, FIP1L1, FIS1, FLG, FLNA, FMNL3, FN1, FOCAD, FREM2, FRG1, FRMD8, FSAF1, FUNDC2, FUT1, FXYD5, GALNT5, GALR2, GATA3, GATAD2B, GBP4, GC, GDF5, GFOD1, GIGYF2, GJA10, GJD4, GNAS, GNPTAB, GOLGA4, GPAT2, GPD2, GPR161, GPR32, GPRASP1, GRID2, GRIN3B, GZMB, H3-3A, HAUS2, HDAC6, HDAC9, HEATR5B, HECW1, HECW2, HELB, HEXIM1, HHIP, HIVEP2, HIVEP3, HMCN1, HMGXB4, HMMR, HOXA2, HPGD, HPR, HPS3, HRC, HYDIN, IARS2, ICAM4, ICE2, IDS, IFIH1, IGBP1, IGDCC3, IL21, IL32, INTS13, IQCF2, IQGAP2, IST1, ITGA4, ITGA8, ITGAX, ITPK1, IVD, KALRN, KANK4, KBTBD6, KCNA1, KCNH7, KCNJ12, KCNJ16, KCTD8, KDM2B, KDM5C, KDM6A, KLHDC7A, KLHL34, KMT2A, KMT2C, KPNA2, KYAT3, LACTB2, LAMC1, LARP4B, LATS2, LCMT2, LGALS14, LPCAT4, LRBA, LRGUK, LRP2, LRRK1, LRRK2, LTBP3, LY6G5B, LYPLAL1, MACF1, MAFB, MAGEC1, MAMLD1, MAP2, MAP3K3, MAP9, MAPK8, MAS1L, MATN4, MBNL3, MCM2, MCM6, MDC1, MECOM, MED13L, MED14, MEP1A, MFN1, MGAT5, MICU2, MINDY3, MKI67, MKRN1, MLPH, MMP11, MMS22L, MORC3, MORC4, MPEG1, MPHOSPH10, MPHOSPH9, MPO, MPP2, MRPL49, MSH5, MTERF3, MTRES1, MUC1, MYBPH, MYH1, MYH15, MYO1A, MYO6, MYO9A, MYRIP, N4BP2, NAPEPLD, NAT10, NCAN, NCKAP1, NEK3, NEUROD1, NFE2L2, NGEF, NHS, NIFK, NLRP11, NOL11, NOTCH2, NR3C1, NRP2, NSD1, NSRP1, NT5C1B, NTRK3, NUMA1, NUMB, NUP214, NUTM1, NXF3, OPHN1, OPTN, OR13J1, OR2T4, OR4N5, OR51B2, OR51B5, OR51E2, OR5B12, OR5M9, OR7A5, OR8U3, OSMR, P2RY6, PABPC5, PADI3, PAK3, PAK5, PAPLN, PASD1, PAX6, PAX7, PCDH9, PCNT, PCSK7, PDE3A, PDE6B, PDLIM4, PDZD2, PEAR1, PEX5L, PGAP6, PHACTR2, PHF20L1, PHF3, PHF8, PHIP, PIF1, PIGM, PIGN, PIGR, PIK3CA, PIK3R3, PIK3R4, PLCL1, PLEKHG2, PLOD2, PNISR, POC1B, POLE, POLG2, POLQ, POLR2C, POLR3B, POSTN, PPAT, PPBP, PPCDC, PPFIA1, PPP1R14C, PPP1R15B, PPP1R16B, PPP2R2B, PPP4R1, PPP6R1, PPRC1, PRG4, PRKCQ, PRKG1, PRX, PSIP1, PSMB8, PSMC1, PSMD10, PTEN, PTGES2, PTK2B, PTPRC, PTPRN2, PTPRS, PUM2, PYCR3, PYHIN1, QRSL1, R3HDML, RAB11FIP4, RARA, RASSF8, RB1, RBMXL1, RBP3, RECQL4, RELA, RFTN2, RHBDD3, RHOT2, RIC1, RICTOR, RIMS2, RIPPLY2, RLN1, RND1, RNF180, RNF185, RNF213, RORB, RPA1, RPGRIP1L, RPS14, RPS4X, RPS6KA1, RPS6KA3, RPS6KA5, RPTN, RSF1, RSPO2, RSRC1, RUSC1, SAGE1, SARDH, SC5D, SCAF1, SCN1A, SECISBP2L, SELPLG, SEMA3D, SERPINA6, SERPINC1, SERPINI1, SET, SETD2, SETD6, SFMBT2, SFXN4, SGK1, SIGLEC10, SLAMF6, SLC17A3, SLC17A6, SLC1A1, SLC22A16, SLC23A2, SLC25A39, SLC2A3, SLC36A3, SLC45A3, SLC4A2, SLC4A7, SLC4A8, SLC67A2, SLC9C1, SLFN12, SLK, SMAD9, SMARCA1, SMC6, SMURF2, SNTG1, SNX15, SNX27, SNX31, SNX33, SOBP, SPATA33, SPATA6L, SPINK5, SPRED1, SPTBN1, SRRM2, SSR1, ST3GAL3, STAU1, STIL, STX4, SUCO, SUPT16H, SV2C, SVIL, SYTL3, TACC1, TADA1, TAF1, TAF15, TAF1D, TAF5L, TAGAP, TAOK2, TARBP2, TARS3, TBC1D8B, TBX22, TBXA2R, TBXT, TCF20, TCP10L, TECTA, TECTB, TEKT4, TEKT5, TEX2, TFAP2A, TFDP2, TGM2, TGM7, TH, THAP9, THBS2, THBS4, TMCO1, TMCO5A, TMEM132B, TMEM176B, TMEM185A, TMEM25, TMIE, TMPRSS11F, TNC, TNFRSF11B, TNRC18, TP53, TP53BP2, TPM1, TPR, TRAPPC12, TREX2, TRIM26, TRIM62, TRIOBP, TRPC5, TRPS1, TRPV1, TSNARE1, TSPAN12, TTBK1, TTC17, TTC39B, TTC39C, TTLL4, TUT4, UBA6, UBAP2L, UBE2G1, UBE2U, UCK1, UGT2A1, UGT2B4, UHRF2, UNC79, URB2, URI1, USP13, USP45, UTP25, VCPIP1, VEGFA, VMA21, VPS13D, VPS41, VWA3B, WASF2, WRNIP1, XDH, XIRP1, XKR3, ZBP1, ZC3H11A, ZC3H3, ZCWPW2, ZFPL1, ZFPM1, ZFYVE28, ZHX1, ZNF182, ZNF184, ZNF248, ZNF276, ZNF3, ZNF304, ZNF311, ZNF318, ZNF334, ZNF343, ZNF347, ZNF385A, ZNF423, ZNF449, ZNF479, ZNF507, ZNF510, ZNF544, ZNF546, ZNF592, ZNF600, ZNF608, ZNF619, ZNF638, ZNF644, ZNF660, ZNF772, ZNF816, ZNF829, ZNF91

Column: pone.0126762.s015.xlsx-S11_Table-Unnamed_12
Caption: 20 driving mutations with a mean of 5.25 driving mutations per sample (Fig 4; **S11 Table**)  Somatic mutations identified by whole exome sequencing.(XLSX)  Click here for additional data file
Genes (671): ABCA12, ABCA9, ABCB1, ACAD10, ACAT2, ACOX2, ACP2, ACTA1, ACTR2, ADAMTS2, ADAMTSL3, ADAMTSL4, ADGRG2, ADGRG4, ADGRG6, AFG2A, AGAP1, AHNAK, AHR, AKNAD1, AKT3, ALB, ALDH1A1, ALDH7A1, ALK, ALKBH6, ALMS1, ALPK3, ANGPTL2, ANGPTL6, ANKRD12, ANKRD46, APOB, AQP5, AR, ARFGAP1, ARFGEF2, ARHGAP31, ARHGEF12, ARID1A, ARID1B, ARID2, ARMH4, ARV1, ASH1L, ASIC5, ASXL1, ATG2A, ATIC, ATP10B, ATP10D, ATP11B, ATP1B4, ATP2C2, ATP5F1A, ATR, ATRX, AZGP1, AZI2, B3GALT1, B4GALT5, BAIAP2L1, BAP1, BATF3, BCAP29, BCKDHA, BCL2L11, BLTP1, BMP2K, BMP3, BNC2, BOD1L1, BORA, BPTF, BRCA1, BRCA2, BRD2, BRINP2, BRS3, BRWD1, C11orf16, C1orf94, C2CD2L, C2CD3, C5orf34, CABIN1, CACNA1D, CACNA1F, CADM1, CALR, CARD11, CASK, CASQ2, CBX4, CC2D2A, CCDC141, CCDC158, CCDC191, CCDC6, CCDC78, CCDC92, CCNB3, CCPG1, CD2BP2, CD47, CD93, CDC27, CDC42EP1, CDC7, CDH1, CDH11, CDH6, CDH9, CDK1, CEACAM4, CEACAM6, CEMIP2, CENPE, CENPL, CEP135, CER1, CERS3, CFLAR, CHD1, CHD2, CIP2A, CIRSR, CLTC, CNGB3, CNOT1, CNTD1, CNTNAP2, COA8, COL11A1, COL16A1, COL1A1, COL24A1, COLGALT2, COPA, CPA1, CPLANE1, CPSF1, CREB3L2, CRISP2, CRTC3, CSDE1, CSMD2, CSMD3, CTHRC1, CTPS2, CUBN, CXorf65, CYP24A1, CYP2A13, CYP2D6, CYP4B1, DACH2, DAZL, DCP1B, DCST2, DDX10, DDX21, DEDD2, DENND4C, DENND6A, DEPDC7, DGCR6, DHX33, DIAPH2, DICER1, DISP1, DLG5, DLGAP3, DNAH7, DNAH8, DNAJC21, DNTTIP2, DOCK5, DOP1B, DOT1L, DPY19L1, DSP, DSPP, DTNA, DUSP10, DYNC1H1, DYSF, EDEM2, EHMT1, ENDOD1, EPC1, EPHA3, EPS15, EPS15L1, ERAL1, ERBB4, ERLN, ERMP1, ESR1, EVC, EVI5L, EWSR1, EXOC7, EYA1, F5, F8, F9, FAAP100, FABP5, FAM151B, FAM234B, FAM47B, FARP1, FAT2, FBN2, FBXO22, FCRL3, FDFT1, FERD3L, FGD5, FGFR2, FHOD1, FILIP1, FIP1L1, FIS1, FLG, FLNA, FMNL3, FN1, FOCAD, FREM2, FRG1, FRMD8, FSAF1, FUNDC2, FUT1, FXYD5, GALNT5, GALR2, GATA3, GBP4, GC, GDF5, GFOD1, GIGYF2, GJA10, GJD4, GNAS, GNPTAB, GOLGA4, GPAT2, GPD2, GPR161, GPR32, GPRASP1, GRID2, GRIN3B, GZMB, H3-3A, HAUS2, HDAC6, HEATR5B, HECW1, HECW2, HELB, HEXIM1, HHIP, HIVEP2, HIVEP3, HMCN1, HMGXB4, HMMR, HOXA2, HPGD, HPR, HPS3, HYDIN, IARS2, ICAM4, ICE2, IDS, IFIH1, IGBP1, IGDCC3, IL21, INTS13, IQCF2, IQGAP2, IST1, ITGA4, ITGA8, ITGAX, ITPK1, IVD, KALRN, KANK4, KBTBD6, KCNA1, KCNH7, KCNJ16, KCTD8, KDM2B, KDM5C, KDM6A, KLHDC7A, KLHL34, KMT2A, KMT2C, KPNA2, KYAT3, LACTB2, LAMC1, LARP4B, LATS2, LCMT2, LGALS14, LPCAT4, LRBA, LRGUK, LRP2, LRRK1, LRRK2, LTBP3, LY6G5B, MACF1, MAFB, MAGEC1, MAMLD1, MAP2, MAP3K3, MAP9, MAPK8, MAS1L, MATN4, MBNL3, MCM2, MDC1, MECOM, MED13L, MED14, MEP1A, MFN1, MGAT5, MICU2, MINDY3, MKI67, MKRN1, MLPH, MMP11, MMS22L, MORC3, MORC4, MPEG1, MPHOSPH10, MPHOSPH9, MPO, MPP2, MRPL49, MSH5, MTERF3, MTRES1, MUC1, MYBPH, MYH1, MYH15, MYO1A, MYO9A, MYRIP, N4BP2, NAPEPLD, NAT10, NCAN, NCKAP1, NEK3, NEUROD1, NFE2L2, NGEF, NHS, NIFK, NLRP11, NOL11, NOTCH2, NR3C1, NRP2, NSD1, NSRP1, NTRK3, NUMA1, NUMB, NUP214, NUTM1, OPHN1, OPTN, OR13J1, OR2T4, OR4N5, OR51B2, OR51B5, OR51E2, OR5B12, OR5M9, OR7A5, OR8U3, OSMR, P2RY6, PABPC5, PADI3, PAK3, PAK5, PAPLN, PASD1, PAX6, PAX7, PCDH9, PCNT, PCSK7, PDE3A, PDE6B, PDLIM4, PDZD2, PEAR1, PEX5L, PGAP6, PHACTR2, PHF20L1, PHF3, PHF8, PHIP, PIF1, PIGM, PIGN, PIGR, PIK3CA, PIK3R3, PIK3R4, PLCL1, PLEKHG2, PLOD2, PNISR, POC1B, POLG2, POLQ, POLR2C, POLR3B, PPAT, PPBP, PPCDC, PPFIA1, PPP1R14C, PPP1R15B, PPP1R16B, PPP2R2B, PPP4R1, PPRC1, PRG4, PRKCQ, PRKG1, PRX, PSIP1, PSMB8, PSMC1, PSMD10, PTEN, PTGES2, PTK2B, PTPRC, PTPRN2, PTPRS, PUM2, PYCR3, PYHIN1, QRSL1, R3HDML, RAB11FIP4, RARA, RASSF8, RB1, RBMXL1, RBP3, RECQL4, RELA, RFTN2, RHBDD3, RHOT2, RIC1, RICTOR, RIMS2, RIPPLY2, RLN1, RND1, RNF180, RNF213, RORB, RPA1, RPGRIP1L, RPS14, RPS4X, RPS6KA1, RPS6KA3, RPS6KA5, RPTN, RSF1, RSRC1, RUSC1, SAGE1, SC5D, SCAF1, SCN1A, SECISBP2L, SELPLG, SEMA3D, SERPINA6, SERPINC1, SERPINI1, SETD2, SETD6, SFMBT2, SFXN4, SGK1, SLAMF6, SLC17A3, SLC17A6, SLC1A1, SLC22A16, SLC23A2, SLC25A39, SLC2A3, SLC36A3, SLC45A3, SLC4A2, SLC4A7, SLC4A8, SLC67A2, SLC9C1, SLFN12, SLK, SMAD9, SMARCA1, SMURF2, SNTG1, SNX15, SNX27, SNX33, SOBP, SPATA33, SPATA6L, SPINK5, SPRED1, SPTBN1, SRRM2, SSR1, STAU1, STIL, STX4, SUCO, SUPT16H, SV2C, SVIL, SYTL3, TACC1, TADA1, TAF1, TAF15, TAF1D, TAF5L, TAGAP, TAOK2, TARS3, TBC1D8B, TBX22, TBXA2R, TBXT, TCF20, TCP10L, TECTA, TECTB, TEKT4, TEKT5, TEX2, TFDP2, TGM7, TH, THAP9, THBS2, THBS4, TMCO1, TMCO5A, TMEM132B, TMEM176B, TMEM185A, TMEM25, TMIE, TMPRSS11F, TNC, TNFRSF11B, TP53, TP53BP2, TPM1, TPR, TRAPPC12, TREX2, TRIM26, TRIM62, TRIOBP, TRPC5, TRPS1, TSNARE1, TSPAN12, TTBK1, TTC17, TTC39B, TTLL4, TUT4, UBA6, UBAP2L, UBE2G1, UCK1, UGT2B4, UHRF2, UNC79, URB2, URI1, USP13, USP45, UTP25, VCPIP1, VEGFA, VMA21, VPS13D, VPS41, VWA3B, WASF2, WRNIP1, XDH, XIRP1, XKR3, ZBP1, ZC3H11A, ZC3H3, ZFPM1, ZFYVE28, ZHX1, ZNF182, ZNF184, ZNF248, ZNF3, ZNF304, ZNF311, ZNF318, ZNF334, ZNF343, ZNF347, ZNF385A, ZNF423, ZNF449, ZNF479, ZNF507, ZNF510, ZNF544, ZNF546, ZNF592, ZNF600, ZNF608, ZNF619, ZNF638, ZNF644, ZNF660, ZNF772, ZNF816-ZNF321P, ZNF829, ZNF91

Column: pone.0126762.s015.xlsx-S11_Table-Unnamed_16
Caption: 20 driving mutations with a mean of 5.25 driving mutations per sample (Fig 4; **S11 Table**)  Somatic mutations identified by whole exome sequencing.(XLSX)  Click here for additional data file
Genes (664): ABCA12, ABCA9, ABCB1, ACAD10, ACAT2, ACOX2, ACP2, ACTA1, ACTR2, ADAMTS2, ADAMTSL3, ADAMTSL4, ADGRG2, ADGRG4, ADGRG6, AFG2A, AGAP1, AHNAK, AHR, AKNAD1, AKT3, ALB, ALDH1A1, ALDH7A1, ALK, ALKBH6, ALMS1, ALPK3, ANGPTL2, ANGPTL6, ANKRD12, ANKRD46, APOB, AQP5, AR, ARFGAP1, ARFGEF2, ARHGAP31, ARHGEF12, ARID1A, ARID1B, ARID2, ARMH4, ARV1, ASH1L, ASIC5, ASXL1, ATG2A, ATIC, ATP10B, ATP10D, ATP11B, ATP1B4, ATP2C2, ATP5F1A, ATR, ATRX, AZGP1, AZI2, B3GALT1, B4GALT5, BAIAP2L1, BAP1, BATF3, BCAP29, BCKDHA, BCL2L11, BLTP1, BMP2K, BMP3, BNC2, BOD1L1, BORA, BPTF, BRCA1, BRCA2, BRD2, BRINP2, BRS3, BRWD1, C11orf16, C1orf94, C2CD2L, C2CD3, C5orf34, CABIN1, CACNA1D, CACNA1F, CADM1, CALR, CARD11, CASK, CASQ2, CBX4, CC2D2A, CCDC141, CCDC158, CCDC191, CCDC6, CCDC78, CCDC92, CCNB3, CCPG1, CD2BP2, CD47, CD93, CDC27, CDC42EP1, CDC7, CDH1, CDH11, CDH6, CDH9, CDK1, CEACAM4, CEACAM6, CEMIP2, CENPE, CENPL, CEP135, CER1, CERS3, CFLAR, CHD1, CHD2, CIP2A, CIRSR, CLTC, CNGB3, CNOT1, CNTD1, CNTNAP2, COL11A1, COL16A1, COL1A1, COL24A1, COLGALT2, COPA, CPA1, CPLANE1, CPSF1, CREB3L2, CRISP2, CRTC3, CSDE1, CSMD2, CSMD3, CTHRC1, CTPS2, CUBN, CXorf65, CYP24A1, CYP2A13, CYP2D6, CYP4B1, DACH2, DAZL, DCP1B, DCST2, DDX10, DDX21, DEDD2, DENND4C, DENND6A, DEPDC7, DGCR6, DHX33, DIAPH2, DICER1, DISP1, DLG5, DLGAP3, DNAH7, DNAH8, DNAJC21, DNTTIP2, DOCK5, DOP1B, DOT1L, DPY19L1, DSP, DSPP, DTNA, DUSP10, DYNC1H1, DYSF, EDEM2, EHMT1, ENDOD1, EPC1, EPHA3, EPS15, EPS15L1, ERAL1, ERBB4, ERLN, ERMP1, ESR1, EVC, EVI5L, EWSR1, EXOC7, EYA1, F5, F8, F9, FAAP100, FABP5, FAM151B, FAM234B, FAM47B, FARP1, FAT2, FBN2, FBXO22, FCRL3, FDFT1, FERD3L, FGD5, FGFR2, FHOD1, FILIP1, FIP1L1, FIS1, FLG, FLNA, FMNL3, FN1, FOCAD, FREM2, FRG1, FRMD8, FSAF1, FUNDC2, FUT1, FXYD5, GALNT5, GALR2, GATA3, GBP4, GC, GFOD1, GIGYF2, GJA10, GJD4, GNAS, GNPTAB, GOLGA4, GPAT2, GPD2, GPR161, GPR32, GPRASP1, GRID2, GRIN3B, GZMB, H3-3B, HAUS2, HDAC6, HEATR5B, HECW1, HECW2, HELB, HEXIM1, HHIP, HIVEP2, HIVEP3, HMCN1, HMGXB4, HMMR, HPGD, HPR, HPS3, HYDIN, IARS2, ICAM4, ICE2, IDS, IFIH1, IGBP1, IGDCC3, IL21, INTS13, IQCF2, IQGAP2, IST1, ITGA4, ITGA8, ITGAX, ITPK1, IVD, KALRN, KANK4, KBTBD6, KCNA1, KCNH7, KCNJ16, KCTD8, KDM2B, KDM5C, KDM6A, KLHDC7A, KLHL34, KMT2A, KMT2C, KPNA2, KYAT3, LACTB2, LAMC1, LARP4B, LATS2, LCMT2, LGALS14, LPCAT4, LRBA, LRGUK, LRP2, LRRK1, LRRK2, LTBP3, LY6G5B, MACF1, MAFB, MAGEC1, MAMLD1, MAP2, MAP3K3, MAP9, MAPK8, MAS1L, MATN4, MBNL3, MCM2, MDC1, MECOM, MED13L, MED14, MEP1A, MFN1, MGAT5, MICU2, MINDY3, MKI67, MKRN1, MLPH, MMP11, MMS22L, MORC3, MORC4, MPEG1, MPHOSPH10, MPHOSPH9, MPO, MRPL49, MTERF3, MTRES1, MUC1, MYBPH, MYH1, MYH15, MYO1A, MYO9A, MYRIP, N4BP2, NAPEPLD, NAT10, NCAN, NCKAP1, NEK3, NEUROD1, NFE2L2, NGEF, NHS, NIFK, NLRP11, NOL11, NOTCH2, NR3C1, NRP2, NSD1, NSRP1, NTRK3, NUMA1, NUMB, NUP214, NUTM1, OPHN1, OPTN, OR13J1, OR2T4, OR4N5, OR51B2, OR51B5, OR51E2, OR5B12, OR5M9, OR7A5, OR8U3, OSMR, P2RY6, PABPC5, PADI3, PAK3, PAK5, PAPLN, PASD1, PAX6, PAX7, PCDH9, PCNT, PCSK7, PDE3A, PDE6B, PDLIM4, PDZD2, PEAR1, PEX5L, PGAP6, PHACTR2, PHF20L1, PHF3, PHF8, PHIP, PIF1, PIGM, PIGN, PIGR, PIK3CA, PIK3R3, PIK3R4, PLCL1, PLEKHG2, PLOD2, PNISR, POC1B, POLG2, POLQ, POLR2C, POLR3B, PPAT, PPBP, PPCDC, PPFIA1, PPP1R14C, PPP1R15B, PPP1R16B, PPP2R2B, PPP4R1, PPRC1, PRG4, PRKCQ, PRKG1, PRX, PSIP1, PSMB8, PSMC1, PSMD10, PTEN, PTGES2, PTK2B, PTPRC, PTPRN2, PTPRS, PUM2, PYCR3, PYHIN1, QRSL1, R3HDML, RAB11FIP4, RARA, RASSF8, RB1, RBMXL1, RBP3, RECQL4, RELA, RFTN2, RHBDD3, RHOT2, RIC1, RICTOR, RIMS2, RIPPLY2, RLN1, RND1, RNF180, RNF213, RORB, RPA1, RPGRIP1L, RPS14, RPS4X, RPS6KA1, RPS6KA3, RPS6KA5, RPTN, RSF1, RSRC1, RUSC1, SAGE1, SC5D, SCAF1, SCN1A, SECISBP2L, SELPLG, SEMA3D, SERPINA6, SERPINC1, SERPINI1, SETD2, SETD6, SFMBT2, SFXN4, SGK1, SLAMF6, SLC17A3, SLC17A6, SLC1A1, SLC22A16, SLC23A2, SLC25A39, SLC2A3, SLC36A3, SLC45A3, SLC4A2, SLC4A7, SLC4A8, SLC67A2, SLC9C1, SLFN12, SLK, SMAD9, SMARCA1, SMURF2, SNTG1, SNX15, SNX27, SNX33, SOBP, SPATA33, SPATA6L, SPINK5, SPRED1, SPTBN1, SRRM2, SSR1, STAU1, STIL, STX4, SUCO, SUPT16H, SV2C, SVIL, SYTL3, TACC1, TADA1, TAF1, TAF15, TAF1D, TAF5L, TAGAP, TAOK2, TARS3, TBC1D8B, TBX22, TBXA2R, TBXT, TCF20, TECTA, TECTB, TEKT4, TEKT5, TEX2, TFDP2, TGM7, TH, THAP9, THBS2, THBS4, TMCO1, TMCO5A, TMEM132B, TMEM176B, TMEM185A, TMEM25, TMIE, TMPRSS11F, TNC, TNFRSF11B, TP53, TP53BP2, TPM1, TPR, TRAPPC12, TREX2, TRIM26, TRIM62, TRIOBP, TRPC5, TRPS1, TSNARE1, TSPAN12, TTBK1, TTC17, TTC39B, TTLL4, TUT4, UBA6, UBAP2L, UBE2G1, UCK1, UGT2B4, UHRF2, UNC79, URB2, USP13, USP45, UTP25, VCPIP1, VEGFA, VMA21, VPS13D, VPS41, VWA3B, WASF2, WRNIP1, XDH, XIRP1, XKR3, ZBP1, ZC3H11A, ZC3H3, ZFPM1, ZFYVE28, ZHX1, ZNF182, ZNF184, ZNF248, ZNF3, ZNF304, ZNF311, ZNF318, ZNF334, ZNF343, ZNF347, ZNF385A, ZNF423, ZNF449, ZNF479, ZNF507, ZNF510, ZNF544, ZNF546, ZNF592, ZNF600, ZNF608, ZNF619, ZNF638, ZNF644, ZNF660, ZNF772, ZNF816-ZNF321P, ZNF829, ZNF91

Column: pone.0126762.s015.xlsx-S11_Table-Unnamed_20
Caption: 20 driving mutations with a mean of 5.25 driving mutations per sample (Fig 4; **S11 Table**)  Somatic mutations identified by whole exome sequencing.(XLSX)  Click here for additional data file
Genes (658): ABCA12, ABCA9, ABCB1, ACAD10, ACAT2, ACOX2, ACP2, ACTA1, ACTR2, ADAMTS2, ADAMTSL3, ADAMTSL4, ADGRG2, ADGRG4, ADGRG6, AFG2A, AGAP1, AHNAK, AHR, AKNAD1, AKT3, ALB, ALDH1A1, ALDH7A1, ALK, ALKBH6, ALMS1, ALPK3, ANGPTL2, ANGPTL6, ANKRD12, ANKRD46, APOB, AQP5, AR, ARFGAP1, ARFGEF2, ARHGAP31, ARHGEF12, ARID1A, ARID1B, ARID2, ARMH4, ARV1, ASH1L, ASIC5, ASXL1, ATG2A, ATIC, ATP10B, ATP10D, ATP11B, ATP1B4, ATP2C2, ATP5F1A, ATR, ATRX, AZGP1, AZI2, B3GALT1, B4GALT5, BAP1, BATF3, BCAP29, BCL2L11, BLTP1, BMP2K, BMP3, BNC2, BOD1L1, BORA, BPTF, BRCA1, BRCA2, BRD2, BRINP2, BRS3, BRWD1, C11orf16, C1orf94, C2CD2L, C2CD3, C5orf34, CABIN1, CACNA1D, CACNA1F, CADM1, CALR, CARD11, CASK, CASQ2, CBX4, CC2D2A, CCDC141, CCDC158, CCDC191, CCDC6, CCDC78, CCDC92, CCNB3, CCPG1, CD2BP2, CD47, CD93, CDC27, CDC42EP1, CDC7, CDH1, CDH11, CDH6, CDH9, CDK1, CEACAM4, CEMIP2, CENPE, CENPL, CEP135, CER1, CERS3, CFLAR, CHD1, CHD2, CIP2A, CIRSR, CLTC, CNGB3, CNOT1, CNTD1, CNTNAP2, COL11A1, COL16A1, COL1A1, COL24A1, COLGALT2, COPA, CPA1, CPLANE1, CPSF1, CREB3L2, CRISP2, CRTC3, CSDE1, CSMD2, CSMD3, CTHRC1, CTPS2, CUBN, CXorf65, CYP24A1, CYP2A13, CYP2D6, CYP4B1, DACH2, DAZL, DCP1B, DCST2, DDX10, DDX21, DEDD2, DENND4C, DENND6A, DEPDC7, DGCR6, DHX33, DIAPH2, DICER1, DISP1, DLG5, DLGAP3, DNAH7, DNAH8, DNAJC21, DNTTIP2, DOCK5, DOP1B, DOT1L, DPY19L1, DSP, DSPP, DTNA, DUSP10, DYNC1H1, DYSF, EDEM2, EHMT1, ENDOD1, EPC1, EPHA3, EPS15, EPS15L1, ERAL1, ERBB4, ERLN, ERMP1, ESR1, EVC, EVI5L, EWSR1, EXOC7, EYA1, F5, F8, F9, FAAP100, FABP5, FAM151B, FAM234B, FAM47B, FARP1, FAT2, FBN2, FBXO22, FCRL3, FDFT1, FERD3L, FGD5, FGFR2, FHOD1, FILIP1, FIP1L1, FIS1, FLG, FLNA, FMNL3, FN1, FOCAD, FREM2, FRG1, FRMD8, FSAF1, FUNDC2, FUT1, FXYD5, GALNT5, GALR2, GATA3, GBP4, GC, GDF5, GFOD1, GIGYF2, GJA10, GNAS, GNPTAB, GOLGA4, GPAT2, GPD2, GPR161, GPR32, GPRASP1, GRID2, GRIN3B, GZMB, H3-3A, HAUS2, HDAC6, HEATR5B, HECW1, HECW2, HELB, HEXIM1, HHIP, HIVEP2, HIVEP3, HMCN1, HMGXB4, HMMR, HOXA2, HPGD, HPR, HPS3, HYDIN, IARS2, ICAM4, ICE2, IDS, IFIH1, IGBP1, IGDCC3, IL21, INTS13, IQCF2, IQGAP2, IST1, ITGA4, ITGA8, ITGAX, ITPK1, IVD, KALRN, KANK4, KBTBD6, KCNA1, KCNH7, KCNJ12, KCNJ16, KCTD8, KDM2B, KDM5C, KDM6A, KLHDC7A, KLHL34, KMT2A, KMT2C, KPNA2, KYAT3, LACTB2, LAMC1, LARP4B, LATS2, LCMT2, LGALS14, LPCAT4, LRBA, LRCOL1, LRGUK, LRP2, LRRK1, LRRK2, LTBP3, MACF1, MAFB, MAGEC1, MAMLD1, MAP2, MAP3K21, MAP3K3, MAP9, MAPK8, MAS1L, MATN4, MBNL3, MCM2, MDC1, MECOM, MED13L, MED14, MEP1A, MFN1, MGAT5, MICU2, MINDY3, MKI67, MKRN1, MLPH, MMS22L, MORC3, MORC4, MPEG1, MPHOSPH10, MPHOSPH9, MPO, MRPL49, MTERF3, MTRES1, MUC1, MYBPH, MYH1, MYH15, MYO1A, MYO9A, MYRIP, N4BP2, NAPEPLD, NAT10, NCAN, NCKAP1, NEK3, NEUROD1, NFE2L2, NGEF, NHS, NIFK, NLRP11, NOL11, NOTCH2, NR3C1, NRP2, NSD1, NSRP1, NTRK3, NUMA1, NUMB, NUP214, NUTM1, OPHN1, OPTN, OR13J1, OR2T4, OR4N5, OR51E2, OR5B12, OR5M9, OR7A5, OSMR, P2RY6, PABPC5, PADI3, PAK3, PAK5, PAPLN, PASD1, PAX6, PAX7, PCDH9, PCNT, PCSK7, PDE3A, PDE6B, PDLIM4, PDZD2, PEAR1, PEX5L, PGAP6, PHACTR2, PHF20L1, PHF3, PHF8, PHIP, PIF1, PIGM, PIGN, PIGR, PIK3CA, PIK3R3, PIK3R4, PLCL1, PLEKHG2, PLOD2, PNISR, POC1B, POLG2, POLQ, POLR2C, POLR3B, PPAT, PPBP, PPCDC, PPFIA1, PPP1R14C, PPP1R15B, PPP1R16B, PPP2R2B, PPP4R1, PPRC1, PRG4, PRKCQ, PRKG1, PRX, PSIP1, PSMB8, PSMC1, PSMD10, PTEN, PTGES2, PTK2B, PTPRC, PTPRN2, PTPRS, PUM2, PYCR3, PYHIN1, QRSL1, R3HDML, RAB11FIP4, RARA, RASSF8, RB1, RBMXL1, RECQL4, RELA, RFTN2, RHBDD3, RHOT2, RIC1, RICTOR, RIMS2, RIPPLY2, RLN1, RND1, RNF180, RNF213, RORB, RPA1, RPGRIP1L, RPS14, RPS4X, RPS6KA1, RPS6KA3, RPS6KA5, RPTN, RSF1, RSRC1, RUSC1, SAGE1, SC5D, SCAF1, SCN1A, SECISBP2L, SELPLG, SEMA3D, SERPINA6, SERPINC1, SERPINI1, SETD2, SETD6, SFMBT2, SFXN4, SGK1, SLAMF6, SLC17A3, SLC17A6, SLC1A1, SLC22A16, SLC23A2, SLC25A39, SLC2A3, SLC36A3, SLC45A3, SLC4A2, SLC4A7, SLC4A8, SLC67A2, SLC9C1, SLFN12, SLK, SMAD9, SMARCA1, SMURF2, SNTG1, SNX15, SNX27, SNX33, SOBP, SPATA33, SPATA6L, SPINK5, SPRED1, SPTBN1, SRRM2, SSR1, STAU1, STIL, STX4, SUCO, SUPT16H, SV2C, SVIL, SYTL3, TACC1, TADA1, TAF1, TAF1D, TAF5L, TAGAP, TAOK2, TARS3, TBC1D8B, TBX22, TBXA2R, TBXT, TCF20, TECTA, TECTB, TEKT4, TEKT5, TEX2, TFDP2, TGM7, TH, THAP9, THBS2, THBS4, TMCO1, TMCO5A, TMEM132B, TMEM176B, TMEM25, TMIE, TMPRSS11F, TNC, TNFRSF11B, TP53, TP53BP2, TPM1, TPR, TRAPPC12, TREX2, TRIM26, TRIM62, TRIOBP, TRPC5, TRPS1, TSNARE1, TSPAN12, TTBK1, TTC17, TTC39B, TTLL4, TUT4, UBA6, UBAP2L, UBE2G1, UCK1, UGT2A1, UGT2B4, UHRF2, UNC79, URB2, URI1, USP13, USP45, UTP25, VCPIP1, VEGFA, VMA21, VPS13D, VPS41, VWA3B, WASF2, WRNIP1, XDH, XIRP1, XKR3, ZBP1, ZC3H11A, ZC3H3, ZFPM1, ZFYVE28, ZHX1, ZNF182, ZNF184, ZNF248, ZNF3, ZNF304, ZNF311, ZNF318, ZNF334, ZNF343, ZNF347, ZNF385A, ZNF423, ZNF449, ZNF479, ZNF507, ZNF510, ZNF544, ZNF546, ZNF592, ZNF600, ZNF608, ZNF619, ZNF638, ZNF644, ZNF660, ZNF772, ZNF829, ZNF91
